Paper: PMC9881059
Source: Rummagene, which extracts columns of genes from supplementary tables. Genes are given as human symbols even where the study used another organism, and not in the table's order.

Column: CN-20-1736.nxml--Unnamed_0
Caption: **2**  Neuropsychiatric drugs that are substrates to cytochrome P450 enzymes and P-glycoproteinCYP1A2CYP2B6CYP2C9CYP2C19CYP2D6CYP2E1CYP3A4UGTs
Genes (7): CYP2C9, CYP1A2, CYP2B6, CYP2D6, CYP2E1, CYP2C19, CYP3A4
